Source: Rummagene, which extracts columns of genes from supplementary tables. Genes are given as human symbols even where the study used another organism, and not in the table's order.

Genes (10): C12orf57, C2, C3, C4A, C5, C6, C7, C9, PLAC8, SUPT20H
Column: ijms-22-06815.nxml--Virus; ijms-22-06815.nxml--Virus_Clone
Caption: per genome and a value for the density of different haplotypes of 0.75 (see **Table 4**)  Mutations present in the genomic sequences of the virus clones isolated from lineage L2 at transfer 201088A/GC3C1C4C5C6C8C11C9C7C10C13C14C15C2C12C16Freq 3

Paper: PMC8268601
